Source: Rummagene, which extracts columns of genes from supplementary tables. Genes are given as human symbols even where the study used another organism, and not in the table's order.

Genes (13): DCN, ACTA2, NPY, POSTN, THBS2, LTBP1, BAIAP2L1, LAMA4, GPX3, CADM1, NAE1, PCSK6, BNIP3
Column: 41598_2025_16708_MOESM1_ESM.xlsx-Table_S1-Supplementary_Table_S1_Primers_used_for_q-RTPCR_analysis_5_-3_orientation

Paper: PMC12365222
